Gene lists read by software from the paper's tables and supplementary files (Rummagene). Names were converted to human gene symbols, whatever the organism studied; row order is not kept.

Genes (12): AACS, ACACA, CYP11A1, ELOVL6, GDE1, HPGD, HSD17B12, IDI1, INSIG1, LEP, MOGAT2, THRSP
Column: srep18470.nxml--Target_ID
Caption: down-regulated target genes enriched, showing fold changes bewteen −2.3 and −88.4 (Fig. 4A and **Table 2**)  12 down-regulated genes in Han vs. Dorset sheep that are negatively associated with 10 miRNAs and enriched in lipid metabolic processCYP11A1HPGDELOVL6THRSPAACSGDE1IDI1LEPACACAINSIG1HSD17B12MOGAT2

Genes (5): LAMP5, MMP12, MRAP2, SPINT1, TCF7
Column: srep18470-s5.xls-Sheet1-Table_S4_Validation_of_RNA-seq_data_by_RT-PCR
Caption: Supplementary Table S4

Genes (109): AACS, ACACA, ANGPTL4, ASIC1, ASIC2, C1QTNF3, CAPN3, CBS, CCL16, CDH15, CHEK2, CKM, CNMD, COL7A1, CROCC, CXCL10, CXCL14, CXCL9, CYP11A1, CYP1A1, DES, DLX4, DOK2, DSC1, ELOVL6, ENPEP, EPHA3, EPHX1, EPPK1, ERBB2, F11, FAM193B, FAM81A, FGB, FKBP1B, FKBP5, FOXO1, GABRB3, GADD45A, GDE1, GK, HDDC3, HK3, HKDC1, HPGD, HRH3, HS6ST2, HSD11B2, HSD17B12, HSPA4L, IDI1, IGFBP2, IGSF1, IGSF10, IL6, IMPDH1, INSIG1, IRF4, KCTD7, KIFC2, KLK7, KMO, LAMP5, LEP, LRRC45, MCOLN3, MMP12, MPV17L, MRAP2, MRO, MTFP1, NRXN1, PCK1, PDE1B, PDK3, PEX6, PIK3CD, PM20D1, PPARGC1A, PPTC7, PTOV1, RAP1GAP, RASL11B, REG4, RHBDL2, RHO, SCIN, SEC14L3, SERPINB2, SERPINE2, SLC11A1, SLC2A5, SLC35F1, SLC46A2, SLC4A10, SPINT1, STC1, STK36, TC2N, TCF7, TENM2, THRSP, TMEM182, TMEM229B, TMSB15B, TNC, VAT1L, WDFY4, WFDC3
Column: srep18470-s4.xls-Sheet1-Target_ID
Caption: Supplementary Table S3

Paper: PMC4686875
